Gene lists read by software from the paper's tables and supplementary files (Rummagene). Names were converted to human gene symbols, whatever the organism studied; row order is not kept.

Genes (199): DNTT, RARRES1, CA2, GXYLT2, CASZ1, PPM1K, WDR41, KIAA0232, MGP, LINGO2, PCDH15, RPUSD2, CCDC112, CRYL1, SEMA3G, MUC16, CEP290, RTKN2, RNF125, ARID2, LAMA2, SLC45A1, PRRG4, KRT10, PIP4K2B, YJU2, EFR3B, CD24, RAB11A, CMTR1, VGLL4, GRB14, ZMIZ1, EXOC6, SLC12A2, TMIE, TTC39A, ANKRD22, CYTL1, S100A14, SNAPC2, TSN, CAND2, ZNF34, CDHR2, CALB1, FAM184A, ZNF30, SORL1, RETREG1, VWDE, GPM6B, TMEM11, FGL1, DMPK, PTPN22, AGFG2, TMEM141, CHMP7, CEP78, KRT8, HCN1, SNRNP48, ZNF792, LY6G6F, PRORP, CYFIP2, EML5, EYA1, OR1L8, CLEC5A, ARFGEF3, ADGRG1, CLDN7, CDKN1C, EPCAM, LRATD2, CCL28, TLCD4, ASNS, BHLHE41, ACOT1, DCAF4, CXADR, RBM46, HNRNPK, IST1, CLDN1, SPRY1, PTCHD1, DCLRE1C, CAMK1, CYB5A, BMP6, OPN5, PRDM1, MYB, GUF1, PBOV1, IMPDH2, KCNA3, ANKRD54, HEATR1, NLRP8, ASNSD1, XAF1, PPP1R9A, SHC4, TNNT2, NEU2, AGBL3, RRAGD, GLS2, VSNL1, RASEF, CLMN, FCRL3, TRIM66, HMGXB4, TTLL13, ELF3, ADGRL1, GULP1, MKNK2, HDGF, PITRM1, TCN1, MACC1, ST14, HOOK1, SCAMP5, KLK7, STC2, SPRR2A, SLC28A3, CTH, CEACAM1, GSC, DEPTOR, KRT16, OXCT1, FXYD3, RASSF9, ARHGEF38, TRAPPC1, AMHR2, SUGP1, AZGP1, CUL5, PUF60, NKAPL, ST6GAL1, CFL1, EHF, RBPJ, MMP7, PTCRA, KLK10, IQCC, GMEB1, ACSM6, SAMD12, NDFIP2, PLCE1, NR1H4, PICALM, SEL1L3, ACSL1, AP1M2, ID2, LRAT, S100P, TOR1AIP1, DSC2, SUSD5, CRYAB, ZNF750, CPE, CA8, KRT15, BMX, FBXO28, PRSS12, GLB1L2, INSL6, RNF133, RNF175, MTUS1, TNIK, GPR160, TENM1, SLC27A2, INTS2, COBL, CHRM4, SMIM15, SLC2A12, BAZ1B, CXCL16
Column: DataSheet1.xlsx-up_genes_after_TF_pertrubation-Unnamed_12
Caption: Click here for additional data file

Genes (243): CYP2S1, CYP24A1, RCAN3, IDO1, KRT7, ANKRD1, THBS1, GATA3, USP29, UBA7, SPTA1, CYP19A1, HGFAC, IL1RAP, TRPC4AP, NPY, MAPK12, CD4, UTP3, GABRG2, SRSF1, SUV39H2, MAPK13, EPS15L1, XIRP1, PRMT5, CTTN, TAMM41, COPS7A, EIF5A, CNPY2, BCHE, AMPD3, TYR, LBP, PTPN9, NCR1, SCG5, NDUFB3, PRMT3, UBLCP1, NMT1, IL2RA, FCER1A, RAB3D, VIP, IMP4, RAD54L, HSF2, DNAJC8, TSR1, EN2, CHERP, PSMD1, PROC, HLTF, ARHGAP5, RASGRF1, NR2F6, SLC22A17, SKA2, KIF3A, RPS12, ALG5, MKRN3, SSBP1, PDX1, ARHGDIB, GMCL1, VPS26C, PLXNB2, PPA2, MEF2B, ST6GALNAC6, UBE2F, PDE7A, BTBD17, CTSE, GLRB, PPP3R1, ALKBH5, CMBL, GJB3, BIK, NHERF2, TCL1A, WDR74, TRAPPC1, NR4A2, SEMA3A, FOXL1, PPIE, PTPRR, TSPAN32, TNFRSF18, SLC9B2, SERGEF, NAB1, GALNT1, FURIN, ADAMDEC1, TMEM9B, TXN, WNT7B, CLEC16A, DCAF12, TSC2, SAA2-SAA4, EMC2, NUDT1, PINK1, TULP1, FZD3, SMARCE1, PUM3, NOL7, MARK4, YTHDC1, RRP9, GJB4, DMRTB1, SDC3, SMO, RYR2, TARDBP, DIABLO, ANKS3, PITHD1, RGS9, CSF2, CHCHD2, COL22A1, CLEC3B, MAPKAPK5, CAPZA3, PPP2R5D, FLNA, KLHL9, COX6B2, COIL, GABRA1, LHX1, LTBP3, APOC2, PDE1C, XPA, PTGES, BLMH, MED14, PEX11A, GIMAP1, VIPAS39, NKX2-3, FAM32A, PTN, PKM, HTT, STOM, SYT1, PTOV1, IFT81, CRIPTO, HAS2, DHRS3, FUT9, GNPTAB, ATP2B2, SDHB, PNLIPRP1, PTGER1, STK38, TANGO2, SEC61A1, VHL, NR3C1, TIMELESS, NEURL4, DAPK3, RBM38, MOS, RGS7, CCS, MLX, MYOZ1, GABRB3, BROX, CALR, SPPL2B, PKP4, SAE1, CSTF3, RNASEK, INSR, NR5A2, RELL1, CNDP2, CDK5RAP3, SSRP1, SYCN, CCND2, ITLN1, SPTSSA, PCDHA11, STRA8, GNAT1, RAB33A, INHBB, KRT13, CSRP1, ATOX1, TLE1, TECTB, USP2, WBP4, KCNS1, MMP9, ATOH7, RNF38, IL36RN, IFNGR2, USP15, CHRNA1, TPRG1L, NFS1, ZFAND2A, SEZ6L, PIGT, KCNJ2, AFF4, VDAC3, BTD, SPRTN, NR2F1, GGT1, CARS1, DMP1, PPT1, GCNT2, ST8SIA5, IFITM3, LGI4, CHL1, MRPS22
Column: DataSheet1.xlsx-up_genes_after_TF_pertrubation-Unnamed_13
Caption: Click here for additional data file

Genes (246): SAMD10, CSTF1, PROX1, NUSAP1, PYGM, SETD6, PKIG, RPL35A, UBE2V1, GSC, CIZ1, HOXA2, ART3, LSM7, PRIM1, ALG2, MYBBP1A, THYN1, SERPIND1, ANKRD49, TGFBR1, MED12L, PTGER3, SIRT2, AQP2, NMT2, ESR1, MRPS18B, NKX2-2, TLL1, CIAO2B, D2HGDH, TFF1, OSTF1, MBD6, SOCS3, TUBB, FOXQ1, ID3, CLK1, SLC35H1, PARP2, GBE1, DDHD1, MTMR7, C3AR1, LIMCH1, CORO1C, ITGAE, PPIE, SERPINB1, MAL, FGF6, NMU, ENSA, ENPP1, DARS1, NHERF2, HOMER2, TFR2, BCL3, MAPK8, TRIP13, ITGA5, PITHD1, GJB3, ST8SIA4, UPP2, ABCD2, GABRG2, MIF, PRC1, ZNF354A, RAB3D, PRRX1, USP22, PDCD2, GGH, ARHGAP29, FUT9, SLC35A4, HESX1, TFAM, TEAD4, TLR7, SLC35B2, RIDA, ABCC1, HSF2, IPO8, WAS, PRKD3, PLS3, CLVS1, DAB1, KCNA7, TNNI3, CD5L, ENTR1, IL15, NR1D1, UGT2B28, CYP21A2, MOGS, SH2B1, SLURP1, CALR, NPEPL1, USP48, SUV39H2, GJB4, MATN3, SYCN, MAGED2, PRSS58, SEMA5A, MCM6, IRS1, SCG5, GNMT, MEIS2, PCBP2, SDF4, PSMA3, MARCHF7, SLC2A2, IGFBP7, XPA, HEMGN, VNN1, SPA17, TFPT, HOXA1, PSMC4, RBM15, MYBL1, IL18RAP, BMPR1B, AHNAK, RNF103, TMCO1, C1QTNF12, MRPS17, DPH5, SOWAHA, POPDC3, AKT1S1, CAPN5, FBXO9, UEVLD, SAE1, HERPUD1, MAF1, ST3GAL1, EIF2S2, DCPS, REL, CKAP2, JMJD8, ABCC6, RFNG, H2BC18, TSPYL1, MAFK, CD3G, DUSP6, STIL, SLC51A, PEX19, MCUR1, PTH, TULP3, PTGFR, MTF2, MYF6, HTATSF1, APCS, LY6G6D, NTRK3, ZDHHC14, VPS37A, NKX6-2, GUK1, PPEF2, TNFSF4, JAG2, IKBKB, EIF4B, MICOS10, ACTR10, PHF1, RDH5, FIGNL1, STX1A, PSMA1, PTGIR, GNA15, CSF2, ENKD1, UBE2Z, ACP1, TUBB3, ELAVL3, CDH9, WRN, POMC, OAZ3, LGI4, CD83, REEP1, GPN1, FGFR3, PLEKHA7, GAPDH, ATP2A3, CXCR5, DCAF1, NSMCE4A, IFT46, NFIL3, NDUFS1, CTRB2, BMS1, INHBE, MAP3K6, NAALAD2, ANXA10, TFIP11, CTF1, NEXMIF, PTPRC, KDELR1, WNT5A, TIMM9, DTL, EXOSC8, NFYB, TERT, CTSG, CD99L2, PSPC1, FAM3B, NPR1, SMAD4, KRT13, PGP
Column: DataSheet1.xlsx-up_genes_after_TF_pertrubation-Unnamed_14
Caption: Click here for additional data file

Genes (211): ITGAM, RAD1, MYH8, SPINK6, GLYR1, MGAT3, FHIP2A, ZNF585A, RBPMS2, BTBD1, HARS2, CACNG1, HSPB2, PAAF1, TRPV4, ERVW-1, SI, TXNDC15, DAGLA, CIMAP1C, MRPL19, CARD9, LTA4H, SLC16A14, PSORS1C1, SYVN1, TASP1, EFS, KRTAP5-9, KCTD1, BBOX1, ZNF776, GKN1, CDRT15L2, ADGRA1, ADGRA2, CETN3, XCR1, ANGPT1, PNRC2, HIF3A, LY6G6D, HTATSF1, GLRA1, DEFB118, GABRR1, GIPC2, TCEAL7, OR2J3, GRK3, ERCC3, SMIM22, RCC1L, TNFSF11, KLHDC7A, BMX, DYNLT3, CLASP2, GZMA, CPA6, MSH3, YY1AP1, GTF2H2, SPATA45, FANCI, LYZ, IL17A, DMAC2L, OGDHL, AVPR1A, WDR24, SH3YL1, CROT, SH3TC1, DMP1, WNK2, DAW1, PAPOLB, PBDC1, NKX6-1, FAM3B, NCR2, ZCCHC17, SURF2, TPH2, NXPH1, CHDH, TNNI3K, CYP2S1, CGREF1, ADH1A, PLA2G12A, AKAP1, ADAMTS18, METTL25, KCTD16, DDN, CST9, KLRC3, CCN2, CCDC117, MAGOH, SST, EIF2B5, CLMN, CARD14, MYBPC1, RADIL, GNAI2, DDX43, STEAP2, FLOT2, MYH3, KRT31, METAP2, TBX20, GREP1, RPL3L, EPSTI1, HERC5, CPNE6, GABARAPL2, FAM110C, FAM216B, PCK1, PLCZ1, PLEKHO2, CDHR1, XPO6, TMEM258, BTBD8, DARS1, ESX1, SLC27A1, DDX19B, SLC27A2, CAMP, H4C1, PEX13, LRRC18, NELFA, GGN, ZNF280D, SLC25A31, TRIM47, KLRC4, OR6B1, ZWILCH, LHX8, PBX4, CENPE, DNAAF6, YJU2B, MMP10, ZNF605, CMTM5, TFEC, RNF113A, ADAM23, POU1F1, ENKUR, RAPSN, PTPN6, TBC1D9B, ERICH6, C20orf204, AOC1, GCGR, LIG3, ZNF778, NFYC, NOG, SERPIND1, DGKD, SIX6, COL19A1, PCDHGB7, TRA2A, DPEP2, PDE6H, ZNF90, NKAIN3, MCEMP1, TEX35, OBSCN, H2AC15, NKX2-3, PML, ZNF662, ZC3H8, KLHL32, PPP6R3, MYCN, SACS, PPM1M, TAS2R9, ADPRH, CAMSAP3, RASGRP1, TSC2, CCDC185, TNFRSF14, TOMM70, SYT16, RSPO3, LRRC31, COMP, PANX1, SERPINI1, DCANP1, NPIPB15
Column: DataSheet1.xlsx-down_genes_after_TF_pertrubatio-Downregulated_genes_after_TF_pertrubation
Caption: Click here for additional data file

Genes (187): TBC1D2, RPS23, TPD52L3, ALPK1, FBXO24, ANKRD12, ENTR1, PHYH, BRS3, ECM2, PRDX1, GLB1L3, TECR, HOXC8, PPP1R3E, RCC1L, ADD1, SLC14A1, MMP12, LRRC69, CHST8, ANG, GBX1, TUBGCP5, CCT2, CHIA, ARHGAP31, OR5P3, GHRH, STRA6, UNC5D, ESCO1, DUSP4, SIL1, RNF133, RRP1B, EDARADD, ITPRIPL1, LRRC8A, CHRD, ADH4, EFCC1, CARD14, ST6GALNAC4, TLE4, LTB4R2, PIP5KL1, FAM13B, SSBP2, SUPT5H, SC5D, HEG1, NEFL, SLC51A, ENDOV, MSANTD4, AKIRIN2, POLDIP2, NPY2R, KLHDC3, MSI2, PRRX2, HAL, HORMAD2, BCL11A, TRIM67, MYO18B, CLDND2, LCA5L, CRYM, MED22, MRPL36, DYNC1H1, ZNHIT2, ANAPC1, CP, RPL18A, FXYD4, FEZF1, CHST1, NTNG1, CAMKK2, SLC13A2, NOP10, KRT80, FAM229B, VAPA, THPO, NIBAN3, CDH26, SGCB, FGGY, KLK11, TRMT11, MINDY4, HES7, NTS, ZPBP, NEU2, OR6A2, TAAR1, PLIN4, LRATD1, FNDC9, PIP5K1C, MYH7B, DPF2, PPP1R16A, ZNF707, SLC3A2, SLC25A28, KDM5B, RASL10A, IQCK, RPL28, ADAMTS8, SEPTIN1, RPL4, NKX2-1, GPR18, RAB9B, HSD17B6, GLTP, KRTAP3-3, SLC12A9, AGTR2, MAGI3, HOXD4, SFXN3, BPIFB2, ZNF483, JTB, UNC119, MAF, TGFB1I1, NSUN3, RASGRP2, CDH17, GNB5, BDKRB1, PHETA1, FAM43A, FAM32A, PCP2, NDP, EML3, MARF1, SPATA19, TMEM109, ACCSL, KRTAP1-3, MUC15, ABCA12, SLC67A2, TMEM278, CFAP221, PIGU, GLDC, LUZP2, GMPPA, NAV3, PLCG2, TNPO2, UBXN6, PDZD4, ZNF777, HPCAL4, ERN2, PAPSS2, SRBD1, MAOB, PKDREJ, TAX1BP3, SOS1, LAMC2, STK33, TSPAN15, CENPT, PEBP1, GSTO1, GAST, ZNF334, EMX2, GFOD2, COX5A, TAC3, NFKBID
Column: DataSheet1.xlsx-down_genes_after_TF_pertrubatio-Unnamed_1
Caption: Click here for additional data file

Genes (278): BMP10, IER2, CXCL2, PNMA2, RHOV, SPINT4, BMP8A, LRRC73, KCNQ3, SPRR1A, HS3ST1, MAGEL2, FBLN2, MED29, P4HTM, TKFC, NLRP3, ZFP36, GRIK5, SUMO1, PPIL6, SERTAD4, CBY3, CXCL10, BRD8, GPATCH3, TULP2, CPEB1, PER1, DDX28, SYT10, KIF14, DNAI2, SUB1, MRPL37, HCRTR2, TRIOBP, RGS1, HDAC2, ADAD2, CNIH3, CXCL3, RINT1, ARFGAP1, FGF4, TET3, CDC42SE1, STT3A, PRF1, SIX2, SMIM22, CLTB, ANKRD13C, HSPA5, TBX6, PARK7, CABS1, KLF6, BPIFB3, HIC1, EIF2B3, TM2D2, MRO, ASL, JPH4, INPP5B, REL, CPZ, IDUA, POU2F2, TMEM50A, PIGQ, METRN, RELB, FOSB, ARAP3, SCGB1A1, IMMP2L, NRL, PTGS2, PDP2, MAFF, UHRF1, FXYD1, STXBP5L, ITPRIPL1, DNASE1L3, JUN, SLC25A28, PLEKHA4, BEST1, FYB1, PKMYT1, TMT1B, NEK6, TNFRSF12A, KNTC1, TRAF7, HHIP, HYCC1, CTTNBP2NL, GLT6D1, ISOC1, ATF3, NUTF2, ROM1, CSRNP1, BAZ1B, BRK1, TNFAIP3, RPUSD4, EEF1A1, FOS, OGDH, NEB, AP1M2, DAP3, PPM1B, CCL4, SERPINA11, GPR37L1, RSPH14, TMEM190, SEPHS2, CLTRN, PLA2G2C, RGR, FXYD7, CPA5, DNAJC28, RAPGEF5, USP26, SACK1F, GABRR2, RPRML, CDC50B, DNM3, RASD1, LIPC, ABHD16B, BCS1L, SLU7, EPHA7, GPR183, RASA3, RASSF7, EGR2, PDHX, MPHOSPH10, LDOC1, TIMM17B, CCL3L3, CBX5, GRHL3, ASRGL1, GEM, YTHDF2, RRAD, RPS21, NSFL1C, ERAS, ZFP57, FASTKD4, KHDRBS2, NPPC, KDM4D, PATZ1, NBR1, BPIFB2, MAPK15, ARB2A, KCTD10, IGFBP5, OR10AD1, HS3ST6, PAQR4, SLC19A2, ATP2B4, OTX2, ISCU, DUSP8, FBP2, NR4A3, PPP1R15A, CDKL4, DUSP1, CDC37, CEACAM20, TRIB1, VCL, CHP2, CCL24, YWHAG, IER3, DUSP16, FIGLA, BCL2L10, CAP2, ZNF219, CTU1, TCF15, HEPACAM2, CD14, HECTD2, RRAGC, RUSC2, FGD5, RASGEF1B, POLR3B, SOCS3, NFKBIA, ALPG, BTG2, LRFN5, SCARB1, PTDSS1, HOXB6, IL1B, TBX4, TP53INP2, THOC1, IGSF10, IRX6, LDLRAP1, SOX18, TTI2, BCL2L15, SOX15, TNXB, ARG2, HOXD10, CAMKV, LAMC2, DNAJB13, RGMA, NFKBIZ, EGR1, EMC8, GNL3, NR4A1, EGR3, KLF2, CALHM5, LANCL3, BHLHE40, IBSP, KRT73, TINAG, KLHL14, SLIT1, OPLAH, CDC40, HTR6, RASSF6, ATP6AP1, CYP2F1, THBS1, DUSP5, DNAH9, GABPA, RIBC2, NMNAT2, PHLDA1, PRR29, IL1R2, SLC29A3, PIP5KL1, EPPIN, PALM2AKAP2, SLC25A36, CYP26A1, HADHB, RPS25, ZFP82, GPR150, METAP1, EXOSC8, SMC1B
Column: DataSheet1.xlsx-down_genes_after_TF_pertrubatio-Unnamed_2
Caption: Click here for additional data file

Genes (206): FAM135A, CD200, CCR7, ITGA4, ATP1A4, CYRIA, GPR15, DUSP6, CSNK1G2, UBL4B, HLA-DOB, LCLAT1, CIC, DCXR, PCDHA11, TPPP3, CALHM5, CD209, SLC51A, IGFBP4, TAFA1, HSPA12B, KLK9, SLC25A33, LCA5, BCL2, AKAP7, TBCA, KLF3, SPAG7, NIPAL1, ERGIC2, MYH2, ANKRD2, ITGA6, IRF6, PHYHIP, CAPN3, SUSD1, NCKAP5L, TLE6, DNER, BTLA, UGCG, LRRC19, NRDE2, SLC7A11, SLC4A7, DBP, TMEM64, MFAP1, BTD, CEP126, DGKA, PIK3R5, TADA2A, EPHX1, GPATCH1, SEPTIN1, RASGRP1, MEX3B, USP28, KRT23, HTR6, IPO8, EMB, MGST2, PCGF2, ZBTB18, BACH2, TRHDE, EXOC1, PPHLN1, IFT88, IQCE, PTGES3L, ITIH5, TMEM53, PPP1R14B, ID3, THSD7A, SPP2, ERP27, ADAMTS6, BCL9L, PPM1F, SIX2, RBM42, PPP2R1B, CD55, NACA, ATP5MC2, RGS2, PIDD1, CDH10, RNF17, SELL, NIPAL3, PTGER2, CCK, TNFRSF25, SLC7A2, ESR1, NRN1, SLC25A46, PPP1R42, PLEKHG6, FRK, APEH, SLC1A3, SLC39A13, HNRNPLL, FILIP1L, CUL9, SLC18B1, DAPL1, ANTKMT, PDE2A, CCR6, UBR5, COCH, NSG2, PPP6R1, XDH, LRIG1, HACL1, SNAP25, ZNF879, ARHGEF10, F2RL1, SLAMF6, PEX1, NCF1, CDC26, CARD6, FZD1, SRGAP1, SLC31A2, GPR34, EGLN3, TMEM120B, INPP5F, ACTR3, PRRG4, ATP4A, KIF3B, LAPTM4A, PDP1, IL7R, CD9, TUBB2B, PPP6C, ETF1, GPR155, KCTD1, PAPPA2, SALL2, NSUN6, ABTB3, KCNJ3, CYBB, SESN1, CHCHD5, BRINP2, NUP58, PDGFRL, CD28, ST8SIA6, SPSB1, TENT5C, NRP1, UGT2B7, STXBP5L, ACTG2, LRRC47, NOD1, SH3BGRL2, MTSS1, TDRP, ANAPC4, ADAMTS8, EPM2A, SEL1L3, RPS12, PSMD10, PGM2L1, FAM3A, KCTD4, GPR83, LRRTM2, EVL, NEURL3, DPH5, OVGP1, SSBP2, DLG4, UBASH3B, NDUFB6, SMG9, FGFRL1, CCDC51, MLPH, ABCG2, TRMT2B, EXOG, ZNF250
Column: DataSheet1.xlsx-down_genes_after_TF_pertrubatio-Unnamed_3
Caption: Click here for additional data file

Genes (264): BDKRB2, N4BP2, TPM3, RPS27A, ADCY8, RRAS2, FBXL7, SPAG1, TMPRSS13, TOMM20, CENPF, GPRIN3, SMARCD1, MID1, COMMD4, UBE2QL1, CTSE, COL27A1, ICOS, EVL, HLA-DOB, LYPD6B, PHF13, ESCO2, ADK, SNTB1, SESN1, ANAPC16, GABARAP, FOLR2, IL6ST, CAND2, ITGA6, KBTBD6, KLHL6, FCGR2B, CEP170, SEC31A, RETN, MARF1, VIPR1, PDE7A, CNTNAP2, INTS2, NT5E, ZBTB21, IFFO1, RET, CPSF4L, TTC39C, CNTNAP4, ANKRD26, PPA1, GNA15, ARID3B, SLC25A46, FAM124B, EHD4, PRRG4, NRP1, TTLL12, ASAH2, WDR12, CLK2, CD80, CDH2, PIM2, GPR155, SLC20A1, CHTF8, ACP3, CD55, USP3, CXCR6, SLC15A3, PIK3C3, CAPN8, OR51I2, DUS2, SYPL1, TNFRSF25, XDH, ESRRG, NSG2, PDE2A, FOXO1, EPYC, TRAPPC6B, RGS10, CD79A, SPRED1, GRB14, VCAM1, GTF2A1L, PPIL2, SEMA5B, TRAT1, STK40, SYTL2, CYRIA, PIK3R2, PSPN, SH2D1B, STARD10, ELOVL6, ZNF318, GJB5, PCID2, KCNJ8, SERP2, NEURL3, TSSC4, SLC25A33, BTLA, GEMIN4, CITED2, PELI1, ZAN, MOGAT1, P2RY14, SLAMF6, SELL, NANP, DNTT, LHFPL5, WDFY1, PLS1, ARHGDIA, LYSMD2, SLC25A11, DAPL1, FCMR, PDGFRA, FCER2, ITGB3, ELMO1, TCF4, ARID5A, TLCD1, BCL2, CRACR2B, TOB1, RHO, ZBTB40, KLRD1, SLC12A3, EMP1, TSPAN33, ZAP70, PPIC, SCD, POU1F1, XRCC1, UST, PKP4, MAML3, RPS17, IRAK3, MS4A6A, CD63, TRIM11, SDHAF1, RYK, CTLA4, PDE8A, ASPM, SEC22C, IL33R, ST6GALNAC3, IL18, DGKH, STK33, AKAP8L, IL7R, TP53INP1, MASTL, CD9, FDXR, MGST2, TMPRSS2, ACOT7, LEF1, BANK1, RSU1, OPN1SW, SLC2A1, PPY, SMCHD1, RIPPLY3, MSMB, GPM6B, VOPP1, ANKS6, UBASH3B, TPPP, GPX8, RFLNB, SLC6A20, FHAD1, GAB1, DDX24, TMEM243, CSF2, CCR7, SLC35A1, TESPA1, ESM1, TIE1, RASL11A, ZNF697, OR2A5, PLEKHA7, HLCS, DISP2, WFIKKN2, AS3MT, ACBD7, ENC1, DCBLD1, MSR1, UBR1, HS3ST3B1, ZFYVE26, STX19, GEM, ADAMTS15, SH3BP5, PIK3R5, BCL2L11, PARP12, MDK, CNRIP1, CXCR4, SMARCAD1, CTBP1, SERPINA9, ITGA2, GORAB, CAMK2D, TRIB2, CD5L, LVRN, DDX17, ERC1, BUB1, TRPC1, DDX28, TFRC, GALNT3, HOXA5, GPR183, TTYH3, ARHGEF12, CDC25B, TSPAN3, KLK7, IL15, APAF1, CDH17, CERK, SLC4A7, TENT5C, IER3, CLDN20
Column: DataSheet1.xlsx-down_genes_after_TF_pertrubatio-Unnamed_4
Caption: Click here for additional data file

Genes (279): GAS2L1, NIPA2, IL6, CWC15, CRK, MZT2A, TYW5, BMP2, PHF6, KLK7, GAD1, CCL2, SAMD4B, PLA2G10, SSX2IP, WDR91, AKAP5, XDH, PRMT8, NLRP4, HSD3B2, TSPAN13, GSTA5, LRSAM1, IGF2BP3, BCL2L12, GPR34, SEC16A, TGFB1I1, GNA13, ENDOD1, STIMATE-MUSTN1, SPTA1, GPN3, TPO, ADRA2A, MYL9, SLC6A3, NCEH1, CCND2, RASGRP2, KCNH1, TGM3, ALDH1A1, ANXA3, P2RX5, SECISBP2L, PRRT4, CCL5, S100A9, SACK1G, FHL2, BCAS1, SARDH, DNAJB2, MET, GDA, GRAP2, TFEC, ACTN1, CYP2B6, HP, SOCS3, CLMP, S100A4, EYA2, TCEAL9, BAD, TSPAN2, PGLYRP1, SRSF9, MMP19, TENT5C, CXCL3, UMOD, DYRK1A, NT5C3B, PCDHB16, TLCD3B, CPA2, LCN2, POLR1G, RYR3, CCL13, JMJD8, HDC, DCUN1D5, TOP3A, WDR83, GHDC, TRIM69, NACC2, TSPAN32, SCRN2, SLAMF1, SIRT3, COMMD8, ADAD1, NAAA, MRTFA, ARF4, DUSP10, CLK1, LECT2, BACH2, F10, MTCL1, CASP1, TMEM131, BIRC2, ARRDC3, ITPRID2, MAP2K6, MTSS2, P2RY1, SYT16, STXBP2, CEACAM1, ANKRD34B, NCK2, RAB30, GNAT1, CNN2, HPS3, NMT2, CDC42EP2, IFIT2, DEPDC7, UCHL1, TRIM40, GRHL1, SNCA, PKM, TUBB1, SPHK1, GATM, ALOX12, NPAS4, CAMSAP3, STARD3, IQCF5, UBE2O, P2RY10, YWHAE, NKG7, GPX2, PRSS21, NANP, SLC30A1, RHBDL2, SEPSECS, IFIT3, TUBB3, ADGRG3, SLPI, MEST, IRAK2, R3HCC1L, ITGA7, COLEC11, KCNQ3, QPCT, ACKR1, DOK5, CDA, LYPD1, PPP2R5D, AARSD1, ERO1B, STT3B, AIF1, AGTPBP1, ID3, MNX1, ARL10, MEI4, NPY, MAX, ANKRD35, HBG2, RASL10A, CLEC12B, APEX2, TMED9, FAM163A, WDR25, P2RY12, ARID4B, TBCE, EPOR, APBB1IP, TOR2A, CASP4, GTPBP8, TACC3, SNCAIP, SPA17, CXCL10, MRTO4, HNRNPD, NDUFB5, GATA1, TGFBI, NLRP6, KCNF1, DUSP14, CD28, NXF3, HUNK, PLPP7, GSDME, KCNH3, ARID1A, TLR8, SERINC2, GABARAPL1, ISG20, VSTM5, CELF3, LIFR, TMCC2, IFIT1B, TRDMT1, NCKAP5, AKR1C3, HLA-DMB, MLLT6, ACTR3B, ACTA1, DNAH11, SEL1L, PCGF5, CARNS1, MCUB, C1R, PXDC1, CAPN2, CDC123, SYCP2, ACOD1, PSME1, PLP1, ATF6B, HSPA8, F13A1, BARD1, GAL3ST2, ST7L, TNFSF14, GBP4, ZBTB35, GBP2, ADAMTSL1, NR2E1, AKT1S1, TMEM263, CXXC1, GARIN3, RAB20, SLU7, ASAP2, UBXN1, HJV, MSR1, SH3BGRL2, NEB, CDH1, RNF167, FTL, IFNG, LTB4R, ELAVL2, CD5L, SHTN1, TFR2, BBOX1, BLTP3B, LAMP5, SRMS
Column: DataSheet1.xlsx-down_genes_after_TF_pertrubatio-Unnamed_5
Caption: Click here for additional data file

Genes (67): COL8A1, SATB1, CAMK1D, EDNRB, CST2, PRSS12, KCTD12, F2RL1, LPAR1, CCDC3, DEF6, KLF13, PRKAR2B, NNMT, IGDCC4, EVA1A, PCLO, NDRG1, ARNT2, FAT4, CARD8, GJA1, GPC6, TRIM6, ESAM, IRX5, ANKRD29, SMCO4, SPANXB1, CST4, IRX3, CDH11, BACE2, CCDC69, GAL, MBOAT1, CEMIP, PABPC4L, PXDN, FZD1, STEAP1, ADSS1, LAPTM5, TRIB2, TMEM71, FOXA2, SPANXC, LOX, RGS2, CYP1A1, CHST2, INHBB, SHISA2, ZNF804A, STEAP2, FGF5, ROBO1, IFITM1, SORCS2, BLID, KRT81, HAS2, NTN4, KHDRBS3, SLAIN1, PRICKLE1, IGFBPL1
Column: DataSheet1.xlsx-down_genes_after_TF_pertrubatio-Unnamed_6
Caption: Click here for additional data file

Genes (287): CPA5, IQCC, ADAMTS19, AGPAT2, P4HA3, CCDC70, CRACR2B, ICE2, FBXO15, HUNK, SERPINA6, USP26, TARS1, PLIN5, HNRNPUL2, ATP5MC3, IL5RA, ACTRT1, HSPE1, TMOD4, TCHHL1, SLC26A1, GDF2, OPRD1, OGDH, BPIFA1, AFP, RTN4RL2, CLEC11A, NOC3L, STAM, RBP3, CFL1, SLC25A22, DOK7, INS, ADAM9, MAPK13, C2CD4C, HEMK1, HRH4, PTTG1, KRT86, LGI4, ADGRF1, TXK, NRL, SHANK1, RABL3, ZFP42, PLXNA4, NEMP1, PNMA3, TEX13A, PCMTD1, TMEM121B, KLHL33, GNG2, RCVRN, HPDL, CCL13, ACTL7A, GPT2, FAM168A, RSPO4, SP5, DDHD1, RYR1, LIPN, NUP214, HGFAC, FIGN, PRR29, RASSF8, RGS9BP, PDCD1, GAST, CLPS, SEC14L2, CYTH4, TNMD, EFHC1, TRIM27, COCH, FASTK, MYO19, GPR45, CRTC2, VMAC, MAT1A, SAMD12, PPP1CB, ZC2HC1B, SYNCRIP, OLR1, GZMM, CXCR3, ARHGAP10, CPZ, PDC, FOXA3, SPZ1, LRCH2, KRT35, RGS7, FBXO41, KCNV2, MTHFS, FBXO2, C2CD4B, TOR1A, OCEL1, OR51E1, TPGS1, GPR183, BMP5, ASAP3, RASSF6, NAP1L3, SELENON, FZD10, GAB3, HOXD10, SHD, TUB, P2RY1, TTBK1, TBX1, ARCN1, TTPA, LRRC36, CDHR5, TM6SF2, MBL2, ZC3H3, SIX5, ZNF507, ZSCAN5B, MS4A8, EPHX2, CDCA7L, RRP1B, DRC12, GTF2A1L, CDH15, CD53, FNDC9, FBL, LHX1, ZBTB6, POGK, IQCF1, SPINK4, CLK1, HTRA4, LTA, MAN2A2, A4GNT, SLFNL1, CLEC4G, HES3, NDUFS8, PLCXD3, PRSS56, CDHR3, ARHGAP45, PHTF1, PLAU, BCL7B, OTP, PLPP4, MMEL1, MYOD1, STK32C, SNX6, CD70, ASB18, SAR1B, NUP58, EIF4A1, AOX1, KCNU1, BTNL2, DOK5, RGS19, FBP2, ACVR2A, HTATSF1, TAF9, ANPEP, CCL24, CANX, PCDHA11, EIF4A2, GRIA1, SF3B1, USP11, CYCS, PGGT1B, UGT2B17, EIF3D, AVPR1B, F13B, SLC25A35, PUS3, TBC1D2, TYROBP, FFAR4, KERA, KCNS3, GRIN3A, ITPRIPL2, CLDN16, IL36R, RPL8, NPDC1, TREX2, RNPS1, PAPSS2, RNF186, SAPCD1, DUSP14, LEP, ZRSR2, CYB561D2, PEMT, FEV, CD69, RICTOR, OVOL2, RUFY1, GABARAP, RNF133, EFHB, UBE2A, HAUS1, RPE65, MROH9, ZP1, SVOP, EIF5, USP6NL, ATE1, TMEM59L, SULF2, SELENOV, SEC23B, RRN3, SLF1, CTRC, CD177, TMEM72, ELFN1, GRIN2A, CIB3, CRIPTO, AXDND1, RASD2, TAS1R1, RPS16, MICALL1, PILRA, CYTL1, TMEM256, APOH, ZNF282, LPL, CCR7, BICDL2, WNT3, MFN1, MCU, MAGEB16, ISOC1, NCKIPSD, UBE2D2, LINGO1, ABCA4, P3H1, ZSCAN21, CCDC102A, USP34, SLC35E2B, ARMCX3, RAB25, SYT9, TGM6
Column: DataSheet1.xlsx-down_genes_after_TF_pertrubatio-Unnamed_7
Caption: Click here for additional data file

Genes (258): HAAO, UBE2G1, CCNB3, SLC46A1, ALB, GPX5, LOXL3, HEMGN, UBE2V1, NUP85, ACSM5, OTOP3, RIN3, SLC7A8, ATOSB, CPNE5, LRRC36, C1R, LYPD3, SHLD2, HNF1A, ACOT8, CPA2, SPAM1, TTC28, MTDH, SLC5A12, ANO8, RIPPLY2, CD109, EI24, TMEM50A, KLHL41, EDAR, FURIN, LRP12, ZNRF3, DNAJC14, IRS2, CYP11B2, TAGLN3, FGB, REG1A, TACSTD2, CASP6, G2E3, ARCN1, AKR1C4, KIF2C, TLX3, SASS6, TMEM74, ASIC3, ANKMY2, EGFL6, ACE2, ARSG, FAM111A, ZFP42, RPS6KC1, RBMS1, ASGR1, TAFA3, SLC27A2, CCNY, ZNF726, FHOD3, PRODH2, EN1, CYP2B6, PNKP, LHX1, PAPLN, USP16, SLC25A45, PEX14, TNNC2, PRXL2A, ZC3H12C, DTD2, CROCC, NAGLU, IL2, EMX2, ACE, AMMECR1, TAF6L, INO80C, CEP250, TET3, ADH4, IL1B, POU5F2, PCNX3, HVCN1, EXOC3, LECT2, GC, ADIPOR1, DHRS1, TMPRSS15, ETV6, FREM1, MBL2, DNAJC5G, CALB2, PA2G4, KIF27, JAK2, SPAG7, ANGPTL7, PCGF2, FAM47E, ALPI, POLDIP2, DDX52, GPR37, AATF, COQ7, SIDT1, IL33, AIFM1, MPO, CYP1A2, MSMB, GMIP, CSNK1G3, METTL3, PRKAG3, FRAS1, SMC3, HPX, SLC37A2, NHLRC2, HSD17B6, PALM2AKAP2, MRC2, HSPA2, BBOX1, PRORP, EFR3B, ODAD1, ELP6, PTGS2, GPR155, ENPP3, SPHK1, SREK1, CDC42EP2, PIH1D2, P2RX1, DKK4, IRAK1BP1, ITGA7, NOG, CLIC3, NEUROG2, RRAGD, GTF2A1, RNF220, STARD10, LZIC, NAV1, TMEM201, POMT1, SERINC5, PLPBP, CYP1A1, MS4A10, TMIE, ZNF358, CCK, SLC35G1, POLR3H, HASPIN, MRAP2, TRMT9B, CXCL17, TRAM1L1, FAM162A, SLC36A1, SNRPB2, RNPC3, GPD2, PDCD6, URM1, GAST, CATSPERZ, ZCCHC12, PPM1J, CNPY1, TECTB, GRM8, CA1, PCDHGC4, AZGP1, GAB2, CYP27B1, TMTC3, SDR16C5, ADORA2B, CES1, CSF2, GPR151, TSPAN9, COG3, DNAJC9, BRINP2, ZDHHC18, RNASE1, GNA14, NCAM1, TGFBR2, SLC23A1, FBLN1, CR2, SPATA1, COG6, CFAP20, ZBTB11, IL17B, BBOF1, NDUFV3, NCAPD3, SLC6A3, NYNRIN, ZNF541, BCL7C, SLC38A12, CWC25, NXF3, MLEC, JMJD6, FTL, SIAH2, VWCE, CNTN5, FGG, NT5DC1, PTGES3, LCT, CCL24, TEX15, CD36, SLC4A7, EN2, AHSG, TRIM67, SEC24B, AK4, ANKRD26, SLC16A9, MTARC1, NID2, DNASE1, CREB3L2, HENMT1, NTMT2
Column: DataSheet1.xlsx-down_genes_after_TF_pertrubatio-Unnamed_8
Caption: Click here for additional data file

Genes (227): TAS2R39, TPGS1, ABCA12, MMP11, SLC12A3, PCDHB12, COLEC12, AKR1B1, TLX3, UBE2B, EGR1, PDE3A, RPL4, NT5C3A, SLC4A4, MAGEA10, ADRA1A, SALL4, FDFT1, MYOM2, KIF18A, RAB29, MMP15, TMEM39B, INTS12, GPD1, PSTK, RNF207, TWF1, OR4A5, ACSM5, CEP83, RHOT1, EGF, SPTBN1, DSG2, GSTP1, IFT38, SATL1, STRIP2, UBQLN3, RSPH9, TCF23, HTR7, SNTG2, CASP8, EFNB3, TRMT5, PRKAB1, FBF1, GSTO2, PLK1, CDC50A, BCAT2, CTSF, SPMIP8, HCN2, ALKBH8, LMX1B, CSF1, HLA-DQB1, GNB3, TRO, OGDHL, METAP1D, TMEM176A, ERBB3, KCNJ14, FGF16, PTGER2, EMILIN2, RAD51C, RPS26, PCMTD2, APOBEC1, ADGRD1, RRAGD, SERINC1, RPL27A, SPRYD7, BOLL, ESCO1, PAIP2B, IGFALS, HS3ST3A1, MEP1A, MMP12, TMPRSS13, PRKACB, SLX4, PAH, B3GALT2, CTSC, SLC29A2, AMDHD2, SERPINB8, MYOCD, CAMSAP3, UBQLN1, SETDB2, COPRS, CHMP1B, PRSS55, DRC8, ATP6V0E2, LCLAT1, ARPC5, GADD45A, LAMA5, PSEN1, PLEKHF2, TIPIN, PRUNE2, ABHD2, KRT35, BPIFA2, ZGPAT, DHRS7C, SAR1B, LRRC1, SST, ASPG, HSPA12B, ADAM28, EXOC1, LIX1, ATP6V1E2, HNRNPU, TIRAP, SLC5A1, LY6G6D, MSTN, NPL, KRT78, PTTG1, CLEC9A, WDHD1, EMX2, SLC37A2, PHKA2, NDRG4, MCU, SS18, PTGDS, CCL24, ACSS3, GLUD1, KCNV2, MS4A4A, B4GALNT3, OR13G1, CD300LD, TMEM234, RSL1D1, LRRC69, RASL10A, GABRG3, BCHE, SYNRG, G2E3, PDE1C, YARS2, SMIM5, CDH20, TBCCD1, FMO5, SCIN, ARC, OAZ3, TRPC3, TAC1, RALGAPB, SARS2, SKAP1, OVOL2, FUT1, RRAGB, MYH7B, FREM2, CENPF, PHKG1, VPS52, ACOT12, SYN3, PRPS2, SAMD4B, WASHC3, FHOD3, KLHDC8A, ATP6V1E1, ADAM10, PLEKHA7, TRAPPC12, RBMS2, PLCD3, PPIL1, TECTA, LCN2, SLC29A4, RPL9, ZNF341, MYB, DLL3, CLCF1, ZNF691, CEP295NL, PALM2AKAP2, RRAD, NEDD8, ANTXR2, LARS2, NT5DC3, USH1C, HLA-DRB5, UBE2T, MYRFL, RBM45, ZNF395, CMIP, OXSM, SMARCD1, EPB41L4A, STAT6, ARCN1, ALKBH3, HJV, PIN1
Column: DataSheet1.xlsx-down_genes_after_TF_pertrubatio-Unnamed_9
Caption: Click here for additional data file

Genes (272): BAG3, FFAR2, FGL2, CYB5A, CPEB2, MTRR, AREL1, OLIG2, RAB32, RERE, PLXNA2, ZNF462, LIPT1, ZWINT, RAB8B, DECR1, SEMA3A, NSUN3, GNG12, TUBB6, LYSMD4, ST3GAL4, ACER3, TMEM82, CHCHD2, GABRR1, GPHB5, VPS13D, NQO1, RDH10, EPC2, PRAMEF20, PTP4A1, SYDE1, SLC18B1, RNF130, TSPAN12, ARMCX3, RMDN1, HMCN1, MAP3K9, TOR4A, FCGR2A, PLP1, LAMB1, PLEKHA8, AKIP1, PHKA1, TAF3, TDRKH, CEP70, UMOD, GCNT1, MC1R, CCR7, SALL4, ZNF182, HIGD2A, MYL4, ENG, TMEM41A, IDS, GAPT, EMC4, CMC1, ITGA9, MSRB1, CCDC13, LHX6, GREB1L, CDKN2A, ENTPD7, PRPF31, REXO1, OLFM3, CTSE, NCR1, ATOX1, CPNE2, SLC49A4, RPLP2, RBFOX2, GPR61, ZNF189, NEU4, HMOX1, BCHE, MAF, MTREX, SLC35F2, EHD2, CORO2A, SEMA5B, SLC39A11, PLSCR4, SH2D1B, INPP5A, FGB, EIF5A2, TMPRSS7, TMBIM4, ADAMTSL5, ST3GAL5, SBNO1, TNFRSF8, RPGR, CHPT1, TMEM108, MGST1, LIN37, TCEANC, SLC25A53, OGFRL1, GOLM1, RASGRP1, P3H3, SOX21, ZNF770, CD36, CSMD3, BCO1, EXT1, TAS2R40, CHD3, DAAM2, RIC8A, MYO15A, EIF5B, GRM7, KCND3, OSER1, TCEAL9, PSRC1, CLCNKA, DNPH1, GALK2, UBE2Z, SLC2A1, ATXN1, PLEKHB2, HOXA11, ITGA2B, PROCA1, CDK6, TTC39C, PTPN22, CD19, RCOR1, DTX4, EMB, SMIM24, CA13, VRTN, SLC22A15, FBP2, RGS10, PTPN2, SLC35B1, BAZ1B, MICALL2, VAT1L, PTGIR, SPTBN1, SIRT1, RGS1, UBQLN2, FOXD3, TMEM168, BPGM, PJA1, GUCY2F, FSTL1, RASSF4, PDP2, ABCC1, NAA50, GIMAP1-GIMAP5, MED7, SEZ6L, DDX3Y, CDK10, TM7SF3, RAB39B, NETO2, RPN2, ZSWIM1, RAI14, RIBC1, ADSS1, PLSCR1, NPY1R, PLOD2, POGLUT1, OGDHL, RBMS3, CDKN1A, PHLDA3, PRDM5, CMTM5, VPS45, ZFP30, SNAPC2, PTPN21, BHLHE40, DOCK8, MPZL1, CCNT2, CAPN10, MAP2, NEUROG1, GRAMD2B, BCL2L15, LURAP1L, PTAR1, CCDC71L, FOXF1, AIM2, E2F6, PROP1, IRGQ, PADI2, RCCD1, UBE2E3, IGFBP4, FRMD4B, LCK, DCXR, DNAJC6, HOXB9, BTBD16, CPNE3, SLC27A1, S100A1, RIC8B, NOX1, EGLN3, ENPEP, LHFPL2, CBR1, CD2BP2, CA2, LGR4, ELAVL3, EMID1, BEX3, CYP2B6, FOXP4, IL2RA, ABCC3, CTSO, JUN, RIPK3, SPIB, TMC7, UNC13D, GNAI1, GPAT2, ZNF443, TNFRSF10A, HHIPL1, ZHX2, MDFI, ACKR2, VKORC1, IGF2R, KATNAL2, CD101, FADS3, PDE5A, THBD, ZNF280B, ZBTB20
Column: DataSheet1.xlsx-down_genes_after_TF_pertrubatio-Unnamed_10
Caption: Click here for additional data file

Genes (170): COLQ, FUT6, DNAH11, KCTD12, CCDC87, KRT12, THUMPD1, MYBBP1A, OR8D2, NPW, SLC25A19, GLDC, SLC16A14, TAC1, MATK, BTLA, SLC6A8, ARPP21, COBL, TERT, ZNF556, CORIN, RRP9, H1-8, ARR3, KCNJ8, LIN28B, PAX8, C1QTNF9, SRM, SLC16A9, SNX20, BLM, LPAR3, RASGRP1, CCND2, MTARC1, TMEM37, KCNN2, SLC2A2, NOLC1, ERI2, FRMD3, PTPRZ1, THBS2, EPCAM, SOX8, GPR101, TMSB4Y, LPL, TXLNG, CAMKV, HOXB6, ANKLE1, KIF5A, GABRA5, MCOLN2, GABRA2, HOXD13, IFRD2, MYOC, RCBTB1, RCC1, KISS1R, BPIFA3, TRH, ZNF485, CNDP1, OLIG2, CD320, ROM1, SLC1A6, POLR1E, DUSP9, ARC, FAM216A, GRB14, JAG2, DSPP, TTBK1, PAK4, NPM3, SLC29A1, NME8, FTSJ1, SUSD6, MYL2, TMEM132E, PLCZ1, SLC7A5, CTAG2, HYCC2, ALDOA, NLRP7, B3GNT4, LYAR, VIRMA, TEX15, OTC, LONRF3, DNAI7, NLE1, ZNF3, CMSS1, ENG, HCN2, SLAMF9, ZNF354C, GIMAP6, SLC16A10, SYNGR2, AVPR1B, RIPPLY2, KCNK2, NFKBIL1, TTC12, WFDC12, GPR63, UBR2, SCGB2A2, EP400, TMEM52, ACER3, BMPR1A, ZNF367, MCRIP2, TBX22, RPL3L, SLC27A2, ZDHHC23, POU2AF1, MIER3, SLC2A1, OLFML1, POLR3G, BFSP2, SMKR1, SLC19A3, MPZL3, PLD6, MPHOSPH9, SCTR, PROK2, JPH1, GNL3, NT5C1A, CRTC1, H2AP, CTSL, RFC1, RNF125, DUSP2, ACTL9, TRPV3, CETP, NOB1, OPRPN, GLB1L2, PAQR5, LYPLA1, PTPRG, CNTNAP2, CYP2C8, EXOSC5, RGS8, NOL4L, P2RX5, SLC6A15, OR2H2, PHYHD1
Column: DataSheet1.xlsx-down_genes_after_TF_pertrubatio-Unnamed_11
Caption: Click here for additional data file

Genes (240): RNF144B, KIF20B, AHCTF1, BCL6B, LCE3E, ZEB1, PDIA6, CDC73, SHROOM2, EPGN, SRGN, MLLT11, PRPF18, ZMIZ2, PNMA8A, RASGEF1C, S100A8, ADRA1B, WNT5A, C3AR1, AASS, PRRC2C, CPN2, NAV3, PTGS2, MMEL1, ELF5, DPYD, BRDT, ABLIM3, NEK11, GNAI3, AOX1, SLCO1A2, PRKCG, UBAP1, ANPEP, RNF180, SHARPIN, S100A16, UNC45B, TREX2, NECTIN3, N4BP2, TLR4, PIRT, ABCC9, LGALS1, SLC27A1, F2R, KLF7, LAPTM5, OR5M8, ASIC4, SNX13, TFPI, RPS6KA2, CCN1, TSPAN18, DRC9, MAP1B, CERK, SANBR, TAS2R10, HEMGN, SAT1, SLC30A4, PRELP, ARHGAP29, MYRFL, AS3MT, TMT1B, LIN52, DKK4, SLITRK6, OGFOD1, AFM, PDZD4, CADM3, NRP1, CEP19, FAM220A, SERPINE1, AP5B1, UTRN, FLI1, NTNG2, PAK3, TMEFF1, NT5E, LHFPL6, CCBE1, TGFBR2, XPO1, FXR1, GPR22, CPNE6, IL7R, TMEM156, NINJ2, DOK6, PEAK1, NRG1, SAP30L, DNAJC28, STK4, HEATR3, GRAMD1B, DLX4, POPDC1, NANOS3, CDH11, TRMT10A, FBN1, SRPX2, ACKR1, RNF17, RGL1, MFAP5, ITGA3, ANTXR2, FBLN5, VCAN, LRRC58, PEX11G, ETNK2, CBX8, NAV2, VIM, CRIM1, LTBP1, OXT, OTUD5, FBXO4, ALOX5AP, CPLX3, TEX29, INSIG2, BCR, FOS, LECT2, CDKL2, NFKBIZ, TGFB2, AXL, EREG, CRAMP1, PNLIPRP1, IL6, ARHGEF17, AATF, MSRB3, PLA2R1, TSKS, PDPN, DPF3, C5, MAN1A1, CCDC80, CCNF, TRAF5, TCF7L1, ZBED2, MAPK4, FN1, TNFAIP3, CDH4, RASSF8, OTUD7A, RTN1, PYHIN1, DOCK11, LETMD1, CAMK4, ERCC6L, CAP2, SPARC, BNIP3L, ETV1, FBXL2, DAW1, RASA3, FUS, ARID5B, GPR119, RPH3AL, TJP1, CYP1B1, LRRK2, CNOT7, MAP3K12, UNC5D, VAX2, TMEM115, FGF4, WNT11, FAM186B, ANKS1B, SERPINB3, XIRP2, CAMTA2, MACROH2A1, SERPINE2, FAM3D, CNOT1, SULF1, FBN2, DUSP6, HNRNPH1, FAP, GFPT2, DNER, DKK1, SRGAP1, CENPC, AKAP12, IGFBP7, ADGRG2, OAT, OR52H1, KLRC4-KLRK1, HCAR1, LIPK, SKP2, ABCA6, EFEMP1, CDH6, IL1B, BTF3, DCN, SMARCA1, SLCO2A1, ST3GAL5, DALRD3, VAX1, PPM1E, PRH2, FN3KRP, FAT4, COX11
Column: DataSheet1.xlsx-down_genes_after_TF_pertrubatio-Unnamed_12
Caption: Click here for additional data file

Paper: PMC9301135 (part 6 of 7)
